Source: Rummagene, which extracts columns of genes from supplementary tables. Genes are given as human symbols even where the study used another organism, and not in the table's order.

Genes (8): ACSL4 FTH1 GPX4 HMGB1 KEAP1 NOX1 PROM2 SLC7A11
Column: 41419_2021_4296_MOESM4_ESM.xlsx-Sheet1-Gene_id; 41419_2021_4296_MOESM4_ESM.xlsx-Sheet1-GeneName
Caption: Table S1

Paper: PMC8563982
